Paper: PMC11023670
Gene lists read by software from the paper's tables and supplementary files (Rummagene). Names were converted to human gene symbols, whatever the organism studied; row order is not kept.

Column: nihpp-2024.04.02.24304968v1.nxml-Table_3-Gene
Genes (20): DQX1, STARD6, ACADM, PLEKHG5, MYO1A, OR4A47, NBN, BRCA2, BRIP1, OR2T35, LIPT1, PALB2, MIGA1, MSH6, HELB, IFT172, BRCA1, RAD51C, NENF, RAD51D

Column: media-1.xlsx-supp_table_2-Unnamed_1
Genes (14): RAD51D, PALB2, RAD51C, NBN, BRCA2, NENF, MSH6, MYO1A, BRCA1, HELB, OR2T35, BRIP1, MIGA1, STARD6
